Gene lists read by software from the paper's tables and supplementary files (Rummagene). Names were converted to human gene symbols, whatever the organism studied; row order is not kept.

Genes (12): KRT17, KRT1, KRT6A, BCL2, KRT10, BAX, CASP14, NOTCH1, ACTB, KRT5, KRT14, IVL
Column: 41598_2021_Article_96537.nxml--Gene
Caption: concentration was measured, cDNA was synthesized, and quantitative real-time PCR were performed as previously described**1**  Real-time PCR primer sequencesKRT1KRT5KRT6AKRT10KRT14KRT17IVLNOTCH1CASP14BAXBCL2ACTB

Paper: PMC8397706
